Paper: PMC11172406
Source: Rummagene, which extracts columns of genes from supplementary tables. Genes are given as human symbols even where the study used another organism, and not in the table's order.

Column: crc-24-0001-s05.pdf-0-Unnamed_0
Genes (6): ARID1A, ATM, BRCA2, CHEK2, PTEN, RAD51
